Paper: PMC12748723
Gene lists read by software from the paper's tables and supplementary files (Rummagene). Names were converted to human gene symbols, whatever the organism studied; row order is not kept.

Column: 41598_2025_Article_29141.nxml-Table_2-LASSO
Genes (9): CHI3L1 PROK1 PNPLA1 CD52 CCL18 PPP4R4 STMN2 CLEC12A UGT1A1

Column: 41598_2025_Article_29141.nxml-Table_2-SVM-RFE
Genes (11): FASN BCL2A1 CA1 CHI3L1 CD52 AKR1B15 ALPK3 AQP9 CR1L ALAS2 FADS1

Column: 41598_2025_Article_29141.nxml-Table_2-RF
Genes (10): MEIKIN NFE2 MCEMP1 IFIT1B GLT1D1 GPAT3 PHLDA2 PLEK2 PNPLA1 LRRC3C

Column: 41598_2025_Article_29141.nxml-Table_2-Hub_Genes
Genes (8): SLC4A1 GPAT3 ALPK3 ALAS2 FADS1 PHLDA2 RUNDC3A MCEMP1

Column: 41598_2025_29141_MOESM2_ESM.xlsx-Table_S1-Supplementary_Table_1_List_of_upregulated_genes_log2_fold_change_2_p_0_05
Genes (147): KRT73 CLEC12A GAL H3Y2 CXCL11 COXFA4L3 POPDC3 UGT1A7 IGLL5 CSF3R SERPINA1 TREM1 PDZK1IP1 NRAP PLEK2 DAPP1 LOC105375112 LPAR3 NFE2 ADGRE3 PF4 JCHAIN RIPPLY2 KLF1 LHFPL1 SPP1 ZCCHC12 MSC BCL2A1 CRYBG2 LCN1 FCAR GAD1 TMEM132D PPP4R4 CDCP1 LY6D UGT1A9 NR0B1 MEIKIN RFPL4A IFIT1B NEK2 TNFRSF9 RAP1GAP LY6G6F-LY6G6D C12orf42 IL1RN COMP KCNA10 SMIM24 PHGR1 CMTM2 STMN2 LYPD8 CXCL13 AHSP GLT1D1 HBG2 MRGPRE CXCR1 SPINK4 OSM CHI3L1 GPR84 COL22A1 TRIM10 CEACAM3 CD52 NBPF6 EGFL6 CR1L AIM2 HSD17B2 CXCR2 SPEM3 PTPRN MMP7 CTSE KRT6A TMEM52B FCGBP MAG TNNT1 AQP9 HOXD10 ALAS2 TMEM215 UGT1A1 PAGE2B SLC22A16 TCF23 SNCA ALOX15B HAL KCNG3 AKR1B15 PTCRA CAMP HBG1 LY6G6F SULT1B1 AADACL3 ADAMDEC1 PPBP CD300LD QRFPR HBA1 CCL18 RUNDC3A NLRP11 KLK1 LIPG PROK1 MGAM2 CDH15 GABRB2 CDX2 UGT1A5 BNIP5 TMEM190 CCL22 SLC4A1 OR52B4 LAD1 MCEMP1 CLEC12B CA1 AP1M2 NBPF4 KRT72 GJB6 IRX4 NEURL3 HEMGN SLC22A11 ITLN1 DPEP1 IZUMO3 PNPLA1 UGT1A8 PHLDA2 NEFM UGT1A10 HBM JAML GPR15

Column: 41598_2025_29141_MOESM2_ESM.xlsx-Table_S2-Supplementary_Table_2_List_of_downregulated_genes_log2_fold_change_2_p_0_05
Genes (62): CPAMD8 LRRC3C FHOD3 FADS1 TBL1Y TRIM55 TTC36 FASN TOX3 GYS2 OR2A14 RSPO4 KCNU1 AQP6 FBP2 LOC105375116 RNF183 RAD51AP2 SLC27A2 OR2F1 GPR50 ALPK3 SYT17 KLK14 OR2A25 TTC6 RORB APOB KDM4E GJC3 FAT3 TCF24 DPP10 DCD CFTR RASSF6 GPAT3 ASPG ZNF560 TNS4 SLC38A3 CACNA1S ODF4 OR2A12 ELMOD1 HSFY1 CECR2 ELOVL6 CA3 FCN2 OR2A5 SPX CFAP74 STRA8 BMP3 GC STOX1 STRIT1 AZGP1 GABRD LOC105375012 OTOP3
